Paper: PMC3434212
Source: Rummagene, which extracts columns of genes from supplementary tables. Genes are given as human symbols even where the study used another organism, and not in the table's order.

Column: pone.0041339.s003.pdf-0-Unnamed_1
Caption: Cardiorenal connector monocyte gene expression panel: differences in CRS patients at baseline (n = 18) compared to healthy controls (n = 12).(PDF)  Click here for additional data file
Genes (34): TLR5, TLR2, IRF8, IRF4, XCR1, TLR4, TLR8, CCR10, CCL3L1, IRF5, TLR10, IRF7, IRF3, CXCL9, CX3CR1, TLR6, CXCR4, CXCL16, CXCL12, TLR9, TLR1, CCL3L3, CXCL14, CCL3, CXCL10, IRF1, TLR7, CCL8, CCR7, CCR6, CCL4L1, CCR2, CCL5, CCR1

Column: pone.0041339.s005.pdf-0-Unnamed_0
Caption: Cardiorenal connector monocyte gene expression panel: changes in CRS patients (n = 12) after 2 weeks of EPO treatment.(PDF)  Click here for additional data file
Genes (39): IFNA21, CCL23, IL10RB, IL10, IFNGR1, IL17D, IL27, IL17RA, IFNGR2, IL33R, IL21, CCL2, IFNAR2, IL2RG, IFNA8, IL4R, CXCL8, IL1RAP, CXCR2, IL1R2, IL4I1, IL37, IL13RA1, IL12RB1, IFNA14, IL6R, IL5RA, CCL21, IFNAR1, CCL19, IL10RA, CCL25, IL17C, IL21R, IFNA10, TNF, IL27RA, IL6, IL25

Column: pone.0041339.s002.pdf-0-Symbol
Caption: Monocyte gene expression differences in CRS patients at baseline (n = 18) compared to healthy controls (n = 12).(PDF)  Click here for additional data file
Genes (50): MYOF, PLIN3, ITGAL, DACH1, MSMO1, DAB2, DSC2, IL27RA, EMP3, TIMM10, LGALS2, DYSF, SLITRK4, SIRPA, CSK, UBE2J1, CEBPA, ERO1A, SLC41A3, RNASE2, FDFT1, PGM5, SMAD3, CYTH4, TCN2, F13A1, FAM20C, SPRED1, ASGR2, H2BC12, RNASE3, ADRB2, TIMM22, PTPRO, TPST2, FAM117B, H2AC18, TMEM176A, AFAP1, CX3CR1, RRAGD, RRAS, MAP3K6, MARCHF6, BEX1, DHRS9, C1QB, TMEM121B, RPS6KA2, GAS6

Column: pone.0041339.s002.pdf-1-MGC33212
Caption: Monocyte gene expression differences in CRS patients at baseline (n = 18) compared to healthy controls (n = 12).(PDF)  Click here for additional data file
Genes (60): MYD88, MRPL52, GNA15, EXOC7, YWHAE, CAP1, TNFSF12, IL17RA, CA2, ELMO2, TLR2, AKAP13, IL10RB, ETFB, RFTN1, DPYSL2, SLC66A2, PRRC2A, P2RX7, MED16, TPP1, SQLE, DUSP3, GPR162, PWWP2B, SF3A2, PLEKHO2, CDK6, MYO18A, USP5, PAG1, CDC42EP1, UBA1, SH2D3C, AKT1, DPYD, ALPK1, DHRS1, PTPN6, HELZ, SOX15, YIPF1, NRROS, ST3GAL5, TLR7, OPTN, SERPINA1, CLSTN1, SPIRE1, GPRC5C, PIGN, IL13RA1, LAIR1, DCAF7, H1-2, DBNL, RRP12, GIMAP4, HDDC2, STOM

Column: pone.0041339.s002.pdf-2-LRRC8D
Caption: Monocyte gene expression differences in CRS patients at baseline (n = 18) compared to healthy controls (n = 12).(PDF)  Click here for additional data file
Genes (53): GRB10, PCBD1, LMAN2L, SIL1, GIPC1, DUSP26, ADAM9, HCN4, ELMO2, RBM38, DSC2, PKD2, AP3M1, RPA4, SETD1A, APOBEC3C, ACTN4, TLR6, FUS, SELENON, ELMO1, IL12RB1, ACTB, B3GNT8, MAPK15, EIF4ENIF1, PHF2, CRAT, VPS45, ARHGAP17, KCNMB4, TAB1, VPS26B, HES6, RNF185, MYL6, MAP1S, FPGS, DTNBP1, INKA1, TRAPPC9, PLA2G15, ADORA2A, RAB11FIP4, OLFML2B, CSNK1G1, BCL2L1, KIF3B, SLC39A3, SPTAN1, R3HDM2, RTN4IP1, SLCO4C1

Column: pone.0041339.s002.pdf-3-CENTG3
Caption: Monocyte gene expression differences in CRS patients at baseline (n = 18) compared to healthy controls (n = 12).(PDF)  Click here for additional data file
Genes (57): VENTX, HNRNPDL, PEX14, ZNF586, HSPE1, PPIL3, HRAS, HIF1A, N4BP2L2, CACNA2D3, CRLF2, ZSCAN29, INCENP, CXCL8, PMP22, CGGBP1, RPP25, DMXL2, EGR1, DUSP1, HLA-DQA1, AVPI1, APOL1, TAGAP, PAK5, MERTK, MYADM, FOS, HBB, APEX1, ANK3, SLC40A1, IGLL1, ISG20, FXR1, VNN1, ABCA1, FOSB, CCL2, HLA-DOB, PDE4B, PLEKHA1, LPIN3, RPAIN, PRP4K, CCL3L3, MCL1, RPGR, KTN1, KYNU, PDK4, RGCC, NSA2, XBP1, HBA2, BATF3, DENND11

Column: pone.0041339.s002.pdf-4-GYPC
Caption: Monocyte gene expression differences in CRS patients at baseline (n = 18) compared to healthy controls (n = 12).(PDF)  Click here for additional data file
Genes (61): GCH1, AFF3, REV1, DIP2A, BIN1, APEX1, IL1R2, PTP4A3, TIPARP, MLLT10, CD19, WDR33, RAB37, FNBP4, BTAF1, RPS6, MYBPC3, CXXC5, SF3B1, TBC1D9, ELF2, FAAH, APBB3, IVNS1ABP, TARBP1, MBNL2, AHR, AGPAT4, FKBP11, PRUNE2, KCNMB1, KAT2A, CDC42EP2, ANKRA2, MTMR11, PIGP, HSF2, RBM4, MRPS30, PIGA, TPCN2, RPL3, CIRBP, LUC7L3, NKTR, ARIH2, IARS1, CDC16, ABCG1, CLIP4, LUC7L, TRAPPC2B, TREM1, NUP54, ABHD5, TAF1C, ACCS, PSMG1, TAGAP, MPHOSPH6, CACNA2D4

Column: pone.0041339.s002.pdf-5-PDCD2
Caption: Monocyte gene expression differences in CRS patients at baseline (n = 18) compared to healthy controls (n = 12).(PDF)  Click here for additional data file
Genes (61): UPF3A, NR2C1, ORC2, POLR3B, CHKA, ATF4, CSGALNACT2, RPS13, PDE4B, CPEB2, PNMA5, ZNHIT3, FOXO1, KIF2A, APBB3, MAT2B, ENC1, SPG7, DENND1A, SRSF10, ACKR3, TSPAN32, ZMIZ1, ZMYM5, PTPN22, CACYBP, IQCB1, HSPBAP1, ASNS, PFAS, THUMPD1, EIF3H, WDR97, CLK4, CCNB1IP1, NLRC4, SYNCRIP, DNM1L, YTHDC2, MZF1, IL1RAP, USP16, MAN2A2, IQCN, DELE1, KIAA0319L, GPX3, ADPGK, TTYH2, NAT9, ARID4A, PHACTR1, RCN3, CCL3, CRY1, UCN, NME2, NAA16, UPF3B, WDR53, ATOSA

Column: pone.0041339.s002.pdf-6-IVNS1ABP
Caption: Monocyte gene expression differences in CRS patients at baseline (n = 18) compared to healthy controls (n = 12).(PDF)  Click here for additional data file
Genes (51): CASP9, SLC19A2, PSMD10, COL11A2, CLK3, TBX10, TMEM88, E2F5, HIVEP1, MXRA5, ARID4A, MYLK2, HTR1D, BCKDHB, SRGAP2, ZCWPW1, SLC33A1, STIL, KIFAP3, SEMA3A, PNRC1, LRRCC1, SCAMP3, QSOX2, KCNQ2, ST6GALNAC5, PNMA3, CTRL, SFXN3, GBP6, ZNF655, RNF7, PPP1R13B, SEC63, PDE6H, TUBG2, TDRD6, PPHLN1, DBNDD1, KLF10, CEP43, MOB4, ADAM28, NEDD9, NCBP2, SHISA4, TOP1MT, METTL1, KTN1, MAP4K5, CSNK1E

Column: pone.0041339.pdf-1-fold_change
Genes (23): DHRS9, VNN1, PDK4, CX3CR1, HLA-DQA1, ADRB2, AVPI1, TMEM176A, ABCA1, EGR1, FOSB, LGALS2, HBA2, FOS, UBE2J1, CXCL8, PTPRO, ASGR2, DUSP1, TIMM10, TPST2, DAB2, HBB

Column: pone.0041339.pdf-3-Symbol
Genes (26): IL17RA, CX3CR1, NOX5, TLR2, GPX3, IL21R, PRDX3, CCL3L3, CCL3, IL12RB1, IRF5, DUSP1, IL1R2, IL10RB, TLR6, IL1RN, TLR7, IL27RA, SELENOS, CXCL8, IL1RAP, CCL2, CXCR2, IL13RA1, DHRS9, ALOX15B
